Paper: PMC4744779
Gene lists read by software from the paper's tables and supplementary files (Rummagene). Names were converted to human gene symbols, whatever the organism studied; row order is not kept.

Column: BOC-107-232-s001.xlsx-Table_S2-Table_S2_Prognostic_significance_of_the_met_signature
Caption: Supplementary Material  Click here for additional data file
Genes (238): ABHD3, ACSL1, AMOTL1, ANKRD13A, ANLN, ANO7, ARFGEF1, ARMC1, ARNT, ASAP2, ASPH, ASPN, ASRGL1, ATP6V1C1, AZGP1, BGN, BIRC5, BUB1B, CAMK2N1, CARMIL1, CCDC6, CCNQ, CDC42EP5, CDH1, CDR2L, CENPE, CENPF, CFB, CIBAR2, CISD3, CKS1B, CLTC, CNGB3, COL1A1, COL1A2, COL25A1, COL3A1, COL4A1, COL5A3, COMP, COX20, COX6C, CRBN, CRIP2, CRTC3, CST1, CST2, CTNNAL1, CXCL14, CYCS, CYLD, CYTH1, DCAF13, DDIT4, DDX6, DEGS1, DIDO1, DLGAP5, DNAH8, DYNLL1, EIF2AK1, EIF3H, EIF4EBP2, EIF4G2, ENO1, EPHB6, EPPK1, EXOSC9, F5, FADS1, FAM107B, FAM110B, FAM111A, FAM111B, FASTKD2, FCGR2A, FLNC, FLVCR1, FN1, FRYL, GALNT10, GLB1L3, GLO1, GMNN, GNPTAB, GNS, GPR137B, GPR143, H2AZ1, HJURP, HMGB2, HMGCS1, HPRT1, HSP90AB1, IGFBP3, INPP4B, IQGAP3, ITGBL1, ITPKB, ITPRIPL2, JAG1, KAT8, KHDRBS3, KIF11, KIF23, KMT5B, KPNA2, KPNA6, KRT15, LAMA3, LAMB1, LPAR3, LRRN1, LSM1, LTF, LZIC, MAL2, MAPK1IP1L, MDK, MELK, MKI67, MRPL58, MSRA, MTBP, MTDH, MTERF3, MTPN, MYBPC1, NAP1L1, NAT10, NCAPD3, NCAPG2, NCOA2, NET1, NOTCH3, NRP1, NSD1, NSMCE2, NUCKS1, NUSAP1, NVL, OSGIN2, PABPC1, PDE4D, PFKFB2, PKM, PLEKHF2, PLP1, POMP, POSTN, PPIL6, PPP1R15B, PPP2R5C, PPP6R3, PRC1, PRKDC, PRR14L, PTPN11, PTTG1, RACGAP1, RAD21, RBM47, RFTN1, RIDA, RNF135, S100A1, SACK1H, SCD, SESN3, SET, SFRP4, SLC15A3, SLC22A3, SLC24A5, SLC25A48, SLC43A1, SMC2, SMC4, SPAG5, SPARC, SPRING1, SPTSSA, SRPK1, STAU2, STMN1, STRBP, SUB1, SULF1, SUZ12, TAF2, TAFA5, TASOR2, TBC1D31, THBS2, THOC7, TIMM23, TMEM106C, TMSB10, TNFRSF19, TOP2A, TOP2B, TOP6BL, TOPBP1, TPD52, TPX2, TRAM1, TRIB3, TRIM14, TRNT1, TUBA1C, TUG1, UBE2C, UBE2W, UBE3A, UBQLN1, UBR5, UHMK1, ULK2, UTP23, VIRMA, VPS41, WASL, WDR62, WDR76, WRAP73, XBP1, XPO5, XRN2, YIPF6, YWHAZ, ZDHHC20, ZEB2, ZFAND1, ZFHX4, ZNF207, ZNF304, ZNF565, ZWILCH
